Gene lists read by software from the paper's tables and supplementary files (Rummagene). Names were converted to human gene symbols, whatever the organism studied; row order is not kept.

Genes (11): CXCL3, CXCL10, CCL8, CXCL1, CXCL2, CCL2, GAPDH, CXCL5, ACTB, CXCL6, CCL19
Column: v1.xml-Table_1-Primer_probe

Genes (6): CXCL10, CRYGC, CCL4, CXCL8, CCL5, CCL2
Column: v1.xml-Table_3-Chemokines

Paper: PMC8231709
